Source: Rummagene, which extracts columns of genes from supplementary tables. Genes are given as human symbols even where the study used another organism, and not in the table's order.

Genes (5): GAPDH, NANOG, POU5F1, RASSF1, SOX2
Column: EMBJ-40-e107680.nxml--Target_gene
Caption: PCR were prepared using the Power SYBR Green Cells‐to‐Ct Kit (Thermo Scientific) protocol. Cells (**2**)  RT–PCR primers18SGAPDHNANOGOCT4RASSF1ARASSF1CSOX2

Paper: PMC8521318
